Paper: PMC3476448
Source: Rummagene, which extracts columns of genes from supplementary tables. Genes are given as human symbols even where the study used another organism, and not in the table's order.

Column: 1756-0381-5-5-S2.txt--Gene
Caption: association. By adding additional columns, additional features are possible with PheWAS-View (example Additional file **2**)  Additional file 2The input file used to produce the PheWAS-View plots of Figures 3,4,5,6,7, and 9. Adding additional information columns allows for the use of additional features within PheWAS-View  Click here for file
Genes (45): FADS1, ABCA1, GRIN3A, LIPC, LDLR, TIMD4, TMEM18, KCTD15, CELSR2, IL6, GNPDA2, HNF1A, ADAMTS9, ADIPOQ, CRP, HMGCR, LRP5, NOTCH2, LIPG, SLC30A8, GALNT2, ABCG5, HNF4A, NCAN, PLTP, TTC39B, LPL, TCF7L2, IL6R, SH2B1, ABCG2, KCNQ1, THADA, MTCH2, CETP, MLXIPL, JAZF1, CDKAL1, LCAT, SLC2A9, INSIG2, APOB, PCSK9, PPARG, MAFB
